Paper: PMC12133657
Gene lists read by software from the paper's tables and supplementary files (Rummagene). Names were converted to human gene symbols, whatever the organism studied; row order is not kept.

Column: 12672_2025_2813_MOESM3_ESM.xls-Sheet1-ENSEMBL
Genes (615): NTF4, IGFBP2, FOXD4, OGDHL, CAPRIN2, CCL24, CYP2S1, RNF113A, POLG, ANKRD16, ALOX12B, CR2, OXTR, SPIB, DAPK1, PLK1, SGPP2, FUCA1, CCL18, ELL3, MMP9, GNPDA1, HCRTR1, PCSK5, CAPN10, ECM1, SFRP2, DAPK2, AVPR1B, NDRG1, CCNB3, TNS1, OSBPL3, TCL1A, NRG1, OAS1, UBAP2, CPXCR1, JDP2, TFAP2C, PRPH, ACADL, PSMD3, WNT11, NLGN3, EIF4A2, POLE, MCMBP, ITGA5, UGT2B17, GPD1, FASN, ITPRIP, FCER2, LUZP4, PUS7, NUP62, BID, ADGRL4, DKK1, CDC25C, BCCIP, PAX5, TG, ALKBH5, GJB6, PAEP, DENND5B, UCN, ZC3HAV1L, ALDOB, PABPC3, TUBB2B, PEX3, SERPINE1, DUOX1, GDF15, ATG4B, CMPK2, ENPEP, PCSK1, AKR1C4, C5AR1, CAV1, LCN1, HCFC1R1, KIF15, NT5E, JUNB, GABRR2, HSPA8, NOPCHAP1, JUP, RPL3L, NEK4, CDC25A, BCAT1, DTX3L, EPHA6, MPC1, IL15, RHOC, MPHOSPH6, SEZ6L2, EPHB3, ORAI3, S100A14, GTF2A2, SIX4, LGR5, SKAP1, GAS6, PGM2, CCL22, UGT2A3, IL36R, FBP1, CCL2, PPARGC1A, SCTR, GPRC5B, TP53, TNFAIP8, DMBT1, SLCO4C1, PNPO, GZMB, PTPN14, CCL20, GLDN, GSTM2, CCL21, GCNT2, LRRC59, RASGRP2, ACTG1, MCM4, KLK10, SCGB2A1, SNCB, ADA, PAFAH1B3, ANGPTL5, NPFF, MSH2, SPP1, DUSP18, ADCY5, TP63, ITGB1, NVL, CS, HOXC6, ALOX15B, DUSP21, NUP50, IL20RB, ABCD4, SORCS2, ENOPH1, ACSL5, POSTN, GLP2R, CBLN2, MYH2, RNASE7, BEX4, AOC1, MEST, FKBP1B, PDE1B, S100A2, SPHK1, COX17, CXCL5, GABRA4, PTPN3, CYB5R3, PMCH, PHAX, SLC4A2, CEBPB, LCA5, ATG5, CXCL3, CXCL13, TTC22, XCR1, LEMD1, GRSF1, GSPT1, ADIPOQ, COL3A1, LAMP5, FAM221A, INHBB, PLAU, APC, CSGALNACT2, PDC, MRPL35, MAT1A, HDLBP, SLC2A3, INSIG2, PTGDR, CD177, BRCA1, NAT2, ABCA1, PTGDR2, TRAF3, EFEMP1, SMAD4, MRPL52, SPG7, THBS1, PLOD2, CXCL10, PAOX, FAM117B, STC2, AOC2, ACAA2, STC1, HDC, PLIN4, EPHA8, BMP4, MIPEP, POU4F1, CELF4, SLC38A9, YWHAB, CDKN2A, VIP, TMCO6, SCG2, FABP4, MSLN, KLC4, SOX17, PKM, LIMK1, ATAD2, GADD45B, NGF, PNLDC1, CD22, SCD, TPM1, PABPC1L, PLP1, CRLF1, CT45A1, FSCN1, RPP14, SOWAHA, HSPB1, CASP1, LYN, LRTM1, MPO, SLC6A1, SLC4A4, CAV2, MAGEE1, SLC1A5, NOTCH2, MAP4K4, PLCE1, VGF, CYP24A1, DST, MAPK9, LECT2, SEPHS1, CDH6, EGFR, SLC27A3, LARS2, PLOD3, ELL, JAG2, TDRD7, NHP2, IL27, CXCL1, SAV1, PTGES3, S100A4, PLCG2, NCOA7, MAL, ORM1, SRC, NOS2, PHF20L1, ACOX1, CERS6, FOXM1, FGF2, ACOT11, GFRA4, NOVA1, BMP5, CCL28, CXCL2, MTMR7, ALPP, TMPRSS2, BCL6, ULK3, PTGDS, CDS1, DGKB, GAST, INHBA, SPOCK1, ACTA2, IL23A, IGF2BP3, HS2ST1, PPP1R15A, AMACR, ERO1A, LEP, HSP90B1, OSBPL9, PRICKLE1, BNIP3L, FGF19, RHNO1, SYP, SLC10A2, CIMIP2A, IGFBP3, KIF13B, DCBLD2, MC1R, SEMA3D, CD19, USP14, BLMH, RRP1B, CD55, CCL8, NPR2, DDTL, CASP6, GSTM5, OLFM4, AGAP2, LDB3, LAMC2, WWTR1, CLEC16A, ENPP2, DPYSL3, TERF2IP, YTHDC2, SHOC2, GPR15, FLOT1, TIMP1, LAYN, ULBP2, RPS6KB1, PLA2G4D, CDC20, HEYL, IKBKG, CPT1C, DACT3, FLT3, NFATC1, TUBA1C, RLN3, DOCK2, QRFP, PTEN, EPHB2, HMGCS2, GPX3, METTL2B, CD36, PEA15, INPP4B, CLU, DNAI4, MMP1, KRAS, ACOX2, MAGEA1, AP5B1, SFTA2, MBTD1, FRMD6, WNT5A, CLPSL1, PLXNB3, NHLRC3, IL1R2, ZC3H12C, RPN2, PIGR, FGF11, AGPAT1, VAMP7, PODXL, DACT1, PDE6B, ITGA3, PTRH1, HES6, PLAAT3, MDM2, GPX2, KRT6A, PIK3CA, RAB3B, TRIP13, DKK3, DLC1, PSME1, IL7, FSTL1, TMEM270, CUBN, ACOT8, GABRA3, CTSD, VEGFA, MINPP1, MTUS1, CCL19, SIGLEC7, DDIT4, NR3C2, RAET1E, PSPC1, TDRD6, TRIOBP, ATG16L2, GPD1L, UTS2, ILK, TNFRSF11A, ADNP2, GSR, GPR15LG, BATF, FASLG, ACVR2A, ZBTB34, PPIP5K2, CYP2D6, RETNLB, MAPKAPK3, ISY1, TAGLN, COL1A2, CAPN2, STMN1, ABCC4, MID1, TACSTD2, CPT2, CLCA1, CDK1, S100A3, CCL4, ART5, TM4SF1, LAMA2, SPAG4, LRRC8A, DNAJB1, KCNE4, THBS2, R3HDML, ZFPM2, CD109, AK2, HAMP, KYAT1, AXIN2, RPS25, CXCL8, DNAJB9, SIRT1, PTRH2, UVRAG, MLH1, SHC1, IL1A, GJA1, FGFR4, LEF1, CSNK1A1, CCNE1, LRP2, TNFRSF19, SERPINA1, KICS2, CD1B, PHYHIPL, SDCBP, TERT, UCN3, MSH6, ZDHHC21, CISH, TGFB1, HAX1, NOX1, SEMA3A, RBP1, DENND6B, ASB2, TM4SF4, TENT5C, CXCL11, LIPG, PRKDC, ACTR3B, LRPAP1, SFRP1, MFN2, CCNB1, LPGAT1, CXCL12, ENDOU, POMT1, PTPRB, NGFR, PRR14L, CCL3, CD2, CHDH, CTNNB1, IZUMO2, CXCL9, S100A10, SEMA3F, SLIT2, ENO3, PNPLA4, AMH, LIF, RPS6KA1, F2RL1, ATG13, CCL5, PCOLCE2, PTH1R, NOX4, S100Z, PEX14, DRD4, DDX52, XDH, P4HA1, EEF1A2, OBSL1, SMC1B, NPR3, ACSL1, FTCD, CPA3, SFRP4, LTB4R, KIF26B, IMPA2, ZBTB44, IRF1, CCAR2, CRP, PROK1, SRD5A3, LPCAT1, ZNF426, MMP12, PGR, GPC1, ULK1, GNAI3, DUOX2, AGMAT, TGFBR2, CCNG1, MVD, KRT85, DPP7, PGPEP1L, ALCAM, PFDN6, MRPS18C, RBCK1, NFE2L3, RORC, EREG, FLNA, FDFT1, LRRFIP2, SH3BP2, VTN, NAF1, ESM1, FGF18, FN1, PMM2, VIM, PRELID2, CTSL
